Source: Rummagene, which extracts columns of genes from supplementary tables. Genes are given as human symbols even where the study used another organism, and not in the table's order.

Genes (149): AANAT ACOD1 ACVR1C ADCY6 ADM AGAP1 AMBRA1 ANGPTL7 ANKRD13C ARFGEF2 ARRB1 ASAP1 BIRC5 C18orf54 C4orf33 CACNB3 CALB2 CAMKMT CCDC178 CCDC7 CCSER2 CDC42BPA CENPE CEP78 CHD1 CLIC4 CLN5 COMMD10 COPS7B CUEDC1 DDX23 DDX28 DDX4 DENND3 DGKI DIS3L2 DNAH17 DNAL1 DOCK2 DPEP3 DUT ELF2 ELL EML6 EVPL FBN1 FGD6 FKBP8 FOXI1 FOXP2 FRG1 FRMPD1 FSTL4 GBA2 GBF1 GDPD4 GPATCH8 GRIK3 GTF2E2 HARBI1 HECW2 HEMK1 HYDIN IDE IGSF11 KAT7 KCNC2 KCNJ12 KCNMA1 KCTD12 KIAA1328 KIFAP3 KRT32 LARP1B LARS2 LCORL LGR5 LIMCH1 LRPPRC LRRTM3 MANEAL MED13 MED13L MON2 MSMP MTOR MYCBP2 NACC1 NCOR2 NINL NKAIN2 NPHP3 NRG2 NXPH3 PCDHGC5 PGS1 PHETA1 PIGO PIK3C3 POLN PPM1H PRKACB PSD2 RAB5C RAD51C RAI1 RALGAPA2 RANBP17 REEP3 RFTN2 RGP1 RIMS2 RMDN2 RND1 RNPC3 SATB2 SAXO6 SBF2 SCAPER SCN2A SCUBE1 SETD1B SF3B1 SH2B3 SMCHD1 SMIM14 SMIM15 SMYD3 SOCS3 SPOP SRP68 SSH2 STXBP6 SYCE2 SYN2 TAC4 TBC1D22A TCF4 TEN1 TIAM1 TLK2 TLN1 TPBGL TTC6 TTLL5 UBE2E2 USP15 WDR26 ZMAT4
Column: 12915_2018_535_MOESM1_ESM.xlsx-Table_S6-Gene_Name
Caption: [39] and identity-by-state (IBS) analyses, we identified a collection of 43 village dog and **1**  Table S1. Description and accession numbers for canine genomes processed in this study. Indications for whether or not a sample was used in the ADMIXTURE analysis, selection scans (FST, XP-CLR, or VST) are provided. Table S2. Coordinates and annotations of outlier FST loci identified through the empirical approach, including intersecting Axelsson, Cagan and Blass, and Freedman loci [5, 8, 29]. Table S3. Parameters incorporated into demographic model for neutral evolution in village dog and wolf populations. Table S4. Coordinates and annotations of outlier FST loci identified through the simulation informed (non-empirical) approach, including genes as well as intersecting Axelsson, Cagan and Blass, and Freedman loci [5, 8, 29]. Table S5. Coordinates and annotations of outlier XP-CLR candidate domestication regions identified through simulation approach, including intersecting genes as well as intersecting Axelsson, Cagan and Blass, and Freedman loci [5, 8, 29]. Table S6. Predicted SNP effects (per variant effect predictor [42]) for sites in XP-CLR candidate domestication regions. Table S7. Coordinates of VST copy number outliers on autosomes and chromosome X. Table S8. Gene enrichment results for XP-CLR candidate domestication regions following p value adjustment (BLAST2GO). Table S9. Gene enrichment for XP-CLR candidate domestication regions following p value adjustment (EMBL-EBI). Table S10. Gene enrichment results for VST copy number outliers following p value adjustment. Table S11. Coordinates of VST copy number outliers on chromosome unknown (chrUn). Table S12. ddPCR results from 30 village, 3 New Guinea singing, and 5 breed dog samples of AMY2B segmental duplications. Table S13. ddPCR results from 48 breed dog samples of AMY2B segmental duplications. (XLSX 328 kb)

Paper: PMC6022502
